Paper: PMC4929335
Source: Rummagene, which extracts columns of genes from supplementary tables. Genes are given as human symbols even where the study used another organism, and not in the table's order.

Column: TJP-594-3683.nxml--Subunit
Caption: was dissected from each section using a Zeiss PALM MicroBeam laser dissection microscope (Fig. **1**)  PCR primersGluA1GluA2GluA3GluA4GlyR1GlyR2GlyR3GlyR4GluN1AGluN2AGluN2BGluN2CGluN2Dγ‐Actin
Genes (8): GRIA4, GRIA3, GRIA1, GRIN2B, GRIN2D, GRIN2A, GRIN2C, GRIA2
